Paper: PMC12721125 (part 12 of 164)
Source: Rummagene, which extracts columns of genes from supplementary tables. Genes are given as human symbols even where the study used another organism, and not in the table's order.

Column: peerj-13-20467-s006.xlsx-c5_go_v2023_2_Hs_symbols-Unnamed_52
Genes (2238): APLP1, NCR3, AP3S1, BPTF, PPP1R2B, FKBP1A, CHRNA7, TRMT10B, RUVBL1, MBLAC1, CTNNA1, JUNB, LTF, DDHD2, CBY1, KRT75, CATSPER4, RAD1, OR5B3, IPO11, PLA2G2F, NR1H3, KCNN4, RILP, C1QA, SULT1A3, CRMP1, CCL11, LSM10, SYT3, ARIH2, GABRB3, C1R, GSG1L, SETD2, FLRT3, KAT2B, AMOTL1, CYP4F12, CARD10, GRID2, CHP1, RILPL2, PARD6A, CTH, ARRB1, ITCH, LGALS9, FBXW8, NXNL2, EPM2AIP1, ORC2, TUNAR, ALDH1A1, HLA-DRA, ZC3H12A, SDHB, C1GALT1C1, PRKCSH, SMARCA2, KMT2D, BCKDK, EIF3C, STX17, BCL6, BRD7, AP3B1, ARL13B, GPC3, SEMA4D, LRP2, GRK2, FLCN, SNX19, FBXO31, ECM1, GSPT2, GPER1, RNF175, F3, KYNU, ERC1, CASR, TICAM2, EYA1, CD180, GDF2, ATP1A3, CCN5, CARMIL1, NR5A1, BCCIP, HTR1B, TUBB8, IL7, CALCRL, METTL21C, MCRIP1, HUWE1, GEN1, FOLR2, MRAP2, DDX53, LCAT, AIMP1, DCTN1, BPI, PDGFB, PARP2, ID2, TOMM20L, STRC, MVP, ATP2A2, CXCR4, NDUFS3, MAP1B, CSRP3, BLOC1S3, IGF2R, SIRT6, FOXF2, ADA, CPLX4, H1-1, SEC24B, PSMC4, ITGA2, MAGEF1, TTC4, DSC2, COL11A2, GOLT1A, DUSP29, ARHGAP40, APCS, DUSP22, N4BP1, C8G, BAK1, CNTN2, OPRK1, GBA3, DDX3X, ALAS2, RANGAP1, DTX3L, RPL6, ITGB3, MRPL51, MAP1LC3B2, LINGO4, CCNJL, IRX3, GSK3A, KDM3A, CD200R1, NCF4, PJA2, PLCE1, SLC4A1, SDR16C5, DUSP3, SLC25A41, KIF2A, INHA, AGTPBP1, CCR6, DAB2, RAB11A, KCNK1, RPTOR, NOD2, PAXIP1, MED25, SLC17A8, GSK3B, HMGB1, RIPK1, SIX1, MYO5C, ZFPM2, HSPE1, PTTG1IP, TPI1, GNMT, AMIGO1, KCNA1, TRAF2, MID1IP1, TREM2, BLM, DBF4B, RABEP1, CA2, HPRT1, POMT2, PCK2, CLASP1, RBM10, SERPING1, RBBP8, ATP6AP1, MPP3, DCAF17, PLSCR4, CLC, CHMP2B, FSTL3, PRDX3, CALM1, SKI, BACE1, MDM2, SLN, KXD1, CRY2, RPS6KB1, MRPL55, BRD4, IFNG, ASNS, HTR2B, FOXK1, SLC27A1, MKS1, PNKP, SLC35D1, HACD2, ALG10, SIRT1, MID2, SMO, HS3ST3A1, ASGR2, HOXB8, BRSK2, EDN3, CTSB, PRKCQ, ANKRD17, IFITM5, ARID1A, DAPK2, MICU3, HTR3A, LGR4, CMTM1, CEACAM1, SPHK2, CDC34, COL11A1, OCEL1, SMAD3, RPS7, GPS2, CHMP1B, SCAF11, EPS8L1, SAMM50, DIS3L2, KIF4A, ROM1, VEZF1, WARS2, CEP162, FBXO17, NUP50, MSI2, EXOSC8, INSL3, SNAPIN, ADCY9, RAP1GAP2, HEATR3, TAL1, ASCC3, EIF2B2, CSNK1A1L, CPNE5, HEMK2, UBR2, CALM3, H2BC6, SNX9, CKB, DCLK1, POLB, TNFRSF1A, ALKAL1, ARHGAP35, SLC9A1, USP9X, STAC3, CD46, RPS19, ARPC3, SLCO1B3, INCENP, KCNE1, ZMYND8, AMOT, TRPC1, GIPR, CA9, S100A9, FGF1, MAP3K13, INPP5B, KDM4E, HSF2BP, PC, POGLUT1, DGKI, PATL1, TP53, FGA, H2BC21, RAPGEF2, OAS1, CDK5, TBXAS1, PKP2, GAPDH, DUSP15, ALPL, GZMB, TMBIM1, PSEN1, DDX21, MREG, PAX6, FHIP1B, LGMN, VEGFC, RNF128, PTGES3, LIPC, FKBP4, WDR33, CAMK2B, CFL1, RBM15, HTR2C, ARRDC4, TRAM1L1, BCL2L10, CCSAP, BNIP3L, PPP1R9B, UBQLN1, SPAG5, PARP8, P2RX7, CTNNBL1, CLNK, GLI1, PCNA, BRCA1, KASH5, EXOC8, NPM1, PLOD3, PRKAA2, SLC27A5, ATP6V1G3, RUVBL2, CBARP, MAPK1, CDK1, ARID4A, C1QBP, SMPD2, CAMKV, SLC25A38, MYO1B, ING3, CHADL, FUCA2, FAS, LRIG1, GABRA4, SMPD3, CLDN16, MAPK15, CA12, ESR2, MED12, EEA1, PSRC1, ARHGEF15, FXYD4, MKKS, BANF1, CD2, PLA2G4E, DUSP26, EOMES, DYNC1H1, RHOBTB3, PDGFRA, PPEF2, CHMP5, WAS, PTEN, CD40LG, SNRPC, KCNH6, FBXO45, ARHGAP32, TFEB, CXCL10, SETD7, GRIN2C, IFNA8, EGR1, TPPP2, CYP46A1, CANX, CTSH, LEMD3, CYP27B1, PTPN11, CCR7, NEK11, DHRS7B, NTSR1, TMOD4, H1-5, ALOX5AP, IPCEF1, MAIP1, DLX3, FSHB, ANKRD24, PDE6G, SYT5, EEF2K, SPP1, CBX2, CABP1, OSBP, NCSTN, CNTFR, FCRL3, KL, AICDA, FGF8, IGF2BP2, CDKN1B, PRKCG, PANX1, AKTIP, FOXB1, ASIC2, FOXC2, GPR4, RPS11, SEMA3C, HLA-DQA2, NPPA, KIR3DS1, CRLF1, MEF2C, MSH6, CUL5, PLXNA1, POSTN, SEC23B, FOXP1, GADD45A, AP1G2, CCN3, BMP2, MRGPRX2, NKG7, ALK, DLD, FCGR1A, MAPT, CD27, CRNN, IL27, NPAS2, MYO6, NCKAP1L, ACOX2, LDHB, CCDC32, SRSF6, LILRA2, KRT6A, LAMA5, CRY1, TCN1, LAMA2, FXYD1, CYP4F8, PTCD2, MAPK9, GBA1, OGDH, ZNF212, ELANE, GDF10, ACSM3, DAB2IP, DEFA1B, COG5, BECN1, KLK4, MRPS17, GRPEL2, NETO1, SHLD1, DENND2A, BAG4, PLCG2, CIB1, IDH1, FCHSD2, GIP, GPAA1, CYP2J2, IL23A, BANK1, SLITRK2, STK39, CALN1, RHOQ, ERAL1, CHAC1, BABAM2, CYP1A1, FUT7, APOE, CFLAR, JADE1, ATP8A2, ASL, ALPK1, PLEKHJ1, MACROD2, GDI1, CPE, PSCA, FAIM2, STAT6, CACNB1, IK, TENM4, NAT14, JAK2, SOX4, GHRL, IL18, CYP11B1, PCID2, NOTCH1, ATP1B1, COXFA4, MCM9, RAPSN, LAMC3, PIGZ, ITPR3, FOSB, ANXA2, FANCC, DBH, KDM1A, BMP8B, TNIP1, TMEM106B, ARFGAP1, PRKRA, CD84, P4HA1, ALOX15B, NMT1, AVPR1A, ALDH1L1, EXOC6, TNNC2, NDNF, PPP1R1B, CYP4A11, PLS1, HADH, HLA-DMB, CYFIP1, PPP3CA, OSBPL10, GHSR, EDN1, LCT, EIF3H, PSMB4, NR4A3, SUPT3H, CHL1, LONP1, CYP2E1, SELPLG, LMOD1, CYP2D6, IFFO1, TRAT1, B3GNT4, STON2, C2CD3, SEC14L2, ASCL2, XDH, ARMH3, LIMCH1, MAGEA2, DPCD, F2R, SLC2A3, CXCL5, ANAPC5, TAF7, CCL18, CX3CL1, FPR1, VSIR, SELENOF, SLC17A6, WASHC2A, TANC2, FUT6, ALX1, ANK2, SLC3A2, HIP1R, DNAH1, ELOVL4, BTC, GRM1, FABP5, NHERF1, ARX, SYNGR1, IGBP1C, C5AR1, BAAT, B2M, CCN1, CDK14, MFSD6, IL1R1, PRKACA, CD38, SLIT2, RPL35A, GPD1, ATP6V1D, OR10K1, CDKN2B, EIF2S3, INPP5K, HSPA1A, RAET1E, TOMM20, TRPV3, ASS1, FBXO5, GRM6, SNX33, CNGA4, ANGPTL3, RAB3GAP1, PDCD10, ATP11A, CLIP3, SMAD1, NOX3, DRAP1, CCL1, SYNRG, AP1B1, FGF16, ATP2B3, ATP5PD, RPS3, CKS1B, NFATC4, KRT28, GPR17, FAM171A1, ASB3, APOH, RPL35, ACBD4, SLC28A2, DRC7, KIF5B, SLC31A1, RAE1, ANKZF1, INPP5J, LYPD6, PLEKHB2, NAT10, DYNC2H1, IRS1, C5, DRD4, CCL26, EDNRB, LARGE1, HCK, BAD, DNAJC18, ZBTB20, CTNNB1, GLRA2, YPEL3, NPTX1, CTDSPL2, CLTC, H1-4, BARD1, KCNAB2, PIK3R1, ILKAP, CISD1, COQ10A, DHRS9, MYL12B, SEPTIN2, SLC6A20, GABRA6, SELENOT, XKR8, TXNDC8, UCP1, IMP4, KPNA6, SIGLEC5, TRPA1, IGF1, MSN, DNAJB2, DPEP1, IFNE, BCL2L1, ACCSL, SOD2, ASB2, COX7A1, ANKRD13A, HMMR, CEBPB, CACNA1G, FBLN5, NFKBIA, CCKAR, MECP2, PECAM1, TIPE3, BCL3, CENPX, CCL3L1, HUS1, DNAH8, LIMA1, AIM2, HDAC5, GRIA1, TRPC4AP, FAR2, TRIP13, CYSRT1, ATXN3, ARMC10, FOLH1, PPCS, DOCK10, CTSC, SLC32A1, BMP2K, APLP2, HNRNPU, IFNW1, PLEC, ATP6V1C1, GSN, CEP97, DDX17, MGAT3, CLEC2A, SRRD, WNT4, MORN4, EIF3F, SALL1, TRIM58, NKX6-1, HRAS, ACSL5, ATG9B, CASQ1, CASP2, MRPL9, FCGR2B, ADRB2, CD47, EFNA3, CFAP90, CSRP2, CLSTN1, NXN, SNX6, STAMBP, CAT, ROBO1, KAT5, KCTD7, CWH43, WNT5A, RNF41, SCN8A, CDC42SE2, EDN2, SKIC3, AP2A2, AP3M2, CDCA8, PDLIM5, MESD, DDX1, PTPN6, PTPRC, PDE9A, ARF4, HMGN4, DLG1, KLF13, NECTIN1, SEMA6B, ELK1, CRB3, JPH4, AKAP13, PRKD1, INTS4, NXF1, IGFBP2, IL4, HNRNPA1L3, PCSK4, SLAMF1, CILK1, MYOD1, VEGFA, PPP1CB, PPP3R1, ADM2, DRD1, CD24, DEPDC5, SLC7A11, CFAP61, MIER1, SPTLC2, CCL8, PPP1CA, GBF1, RAB5A, SYK, NRP1, ATP2B4, MSL2, RBMX2, CRK, ENDOG, OLIG2, ERBIN, CPNE7, LEP, KRT25, EIF2AK3, CTSL, GIGYF2, CCDC22, LPL, ACOT12, SULT1A2, APC2, GAB2, LOC102723407, DACH1, EXTL1, MTMR3, PRKG1, STMN3, KCNJ14, RAB35, EXOSC6, PGGT1B, HTR1A, CLTA, P2RX3, HSP90AA1, TFAP2B, CORO2B, MCCC1, TP63, AKR1B10, USP30, DSCAM, GPNMB, BMPR2, SFN, NDC80, IL23R, GDF7, ST6GALNAC4, CHD9, LARS1, GRIN3A, BCAR1, CLIC2, PTPRB, SEPTIN12, EHMT2, CYP39A1, ITGB1BP1, OR10AC1, BSG, CDKN2D, CPT2, HERPUD1, UBQLN4, AMBRA1, BFAR, BORCS6, VPS41, ATP6V0A4, NTAN1, RSPO1, SYT17, CACNA2D1, SYNJ1, ISM1, PRKDC, CGAS, MRPL27, PEX7, FUS, PRDM4, RUNX2, LIPM, EEPD1, PTGDS, RPLP1, LRFN4, NBAS, EPB41L5, URI1, CDK5R1, ZNF639, CXCL9, CALR, GLB1, HKDC1, ALAS1, NDUFS8, ATF2, ZNF205, CAV1, PPARA, CCL19, RANBP2, CYTH3, BAX, FRMD4A, HACE1, ANK1, OVOL2, CEBPA, WNT2B, RIOK1, FMR1, POPDC1, PLEKHA3, TRIM39, TGFB1, CFAP91, TAS2R30, CRABP2, ANXA1, PDX1, CYFIP2, GAS6, CD200, DNASE1, FGF13, ATRX, SNTA1, MFSD2A, FABP2, CCR2, DMD, ADAMTS8, IFNA17, ATP5MC3, APOA1, EXOSC4, SPPL3, APOC3, USP16, SETMAR, EGR2, UPB1, KDR, SH3BP4, STX4, CENPE, EPHB2, KRT8, ATP7A, SYCE1, TAF10, STAT3, ANXA5, LGALS3, ARHGAP8, SOAT2, FGF19, CCL23, CDT1, BAG6, EXT2, TOX, YES1, ERAP1, CTSK, NPPB, TADA3, NKIRAS1, MMP15, ARPC5L, CDKN1A, H2AX, NDUFB3, ATP13A3, SFTPD, CDK5RAP3, DEFB106B, IL6, SEC16A, MT-ND4L, CHD7, ESRRG, YAP1, ESPN, RFFL, CENPP, F11R, MTF2, PTP4A1, TFDP1, SCARF1, ENDOU, IL33, UBE2O, ATP6V0A1, SLC7A10, AP1M1, CST3, ANKFY1, DNAJB12, CD3G, BSX, NDRG4, ATXN2L, COL6A1, GATA1, PLEKHB1, HGSNAT, CRX, SLC6A1, MAP1LC3C, HDAC3, SOX10, OAS2, DMTN, FGF21, STN1, TERT, ANKRD54, NCOR2, XXYLT1, IVD, CAMK4, RAN, FOXL2, CYBA, ATG4B, ECI1, KIF26B, CEMIP, GDNF, HLA-E, CCNA2, TMED2, HNF1B, AMBP, NLRC3, PTPRZ1, FBXW11, SLC29A2, CACNA1I, CHMP7, SSH1, CYP2R1, TEAD4, KRTAP10-2, CRTAC1, PRKAR2B, FOXP4, MN1, BCL2L11, SAA1, PIP4K2B, IHO1, H2BC14, GCLC, SPRR1B, GAP43, CYP4F2, CD55, FEN1, RBM4, CARD8, NDUFS5, B4GALNT2, PRKCD, MT-ND3, PROX1, KIF2B, ADRA2A, NSD1, BMP10, BRCC3, NANOS1, P3H1, GLI3, ACOT11, CNPY4, SYT7, SMARCAD1, ARHGAP18, EZR, VPS18, SLC7A13, AMELX, CD74, PINK1, NEFH, ZFAND5, PASK, MPDZ, HS3ST5, SUMO1, IGF1R, CFHR3, PARP14, HAP1, SPTLC3, TGFBR1, COX15, KCNG3, CAMK2D, PLCB1, PLG, MED13, F2RL2, RNASE3, DYNC2I1, EPHA4, AKT3, CCT5, HDAC6, WDR24, MAPK8, TUT1, CNOT6L, HOOK3, DLC1, ANXA8, LRP6, DIP2B, GOLGA6D, TREX1, SYNPO, METTL8, NGFR, BOD1, BHLHA15, NRCAM, USH2A, NOP53, POLR2G, CDK5RAP2, DNAJB6, MAPK8IP1, CLRN1, TBX21, NT5C2, NUB1, ANGPTL7, APCDD1, EGFR, HSBP1, MCM4, FRAS1, AUNIP, RBBP5, MC3R, PARP1, NOS3, SMAD6, CD3D, ZNF207, STXBP3, OTOF, DAZ2, ARFGEF2, PTPA, CYP2A7, DNLZ, CHMP4B, SYT4, BAG2, CLCA4, CNTD1, INSIG2, LRRC32, S100A5, GAD2, BBS4, TMOD3, RHOA, LIPA, BCAS3, DPM2, SZT2, HMGA2, UST, HLA-G, OSR1, SLC16A13, COX7A2L, BMX, TMEM231, FAP, DGKK, COL6A5, ADORA2A, ME1, SERPINB5, LZIC, WNT2, ING5, AVPR1B, CHRNA1, ARCN1, MIDN, C11orf65, CD86, CTSG, CLIC6, ARNT, SDK1, CACNA1B, FARP1, PLEK, IMPDH1, CTTN, ATP8B1, NKX2-6, CDKL2, SYNGAP1, UNC13C, HS3ST3B1, ENPP1, VCP, RELA, HDAC2, CHRND, OXSR1, IFT80, MBD3L2, NOG, CLN3, SCIMP, KCNJ5, DVL1, CARTPT, MAP3K7, GALNT6, PKMYT1, ANPEP, EMX1, SPI1, DHX36, HNRNPA2B1, HLA-DRB1, PLA2G2A, CDH4, CACNG7, ADCY8, ASXL1, PFKM, TMEM201, TRA2B, CNR1, OXTR, ZFP36L1, TIPIN, ZPBP2, P2RY6, PRKCE, BSN, EGLN3, PIK3CG, ECE1, CCL28, ABCG5, TAF11L13, RPS2, FGF20, ZBTB46, ATP5F1B, TRAPPC11, IFNA10, F2RL1, ATAD1, GABRG3, ROCK1, SLC4A3, ITGA3, AGR2, AGA, PTH1R, PFN4, ZMPSTE24, PDCD5, SEMA6A, ARHGEF9, CSMD3, CHMP6, RAPGEF6, MED14, PNPLA4, SNAPC1, DAW1, RALB, SLC25A4, SLC36A1, PIGT, CABYR, NRG1, APOA2, SIRT2, BLK, AKT1, PKD1, LCE2B, DDX56, PLP1, PHLPP1, NDFIP1, GOLPH3, CDH19, GPT, ARG2, CLBA1, ASCC2, MUL1, BPIFA1, BARX1, TRIM46, RAB3B, CD44, IRX5, RBBP7, GREM1, IL10RA, INS, HECTD1, IL1A, MEPCE, WNT1, INO80D, ATP11B, VDAC1, EYS, FERMT2, SLC15A4, IFI27, APOD, CHRM2, THRSP, MAPK7, NFE2L2, CRISPLD2, ENG, NPC1, MYO9B, NKAIN2, AMACR, CDC50A, BHLHE23, IL17F, CCAR2, ELP5, ATXN7, EIF3M, DCST1, CARMIL2, CAMKMT, KCNE2, SCARA5, CPT1A, MBNL3, ARL8A, PUSL1, MUSTN1, SH3GLB1, PIK3CD, DOCK5, FLT3, HAMP, HEY1, GATA3, BBS7, EXOC4, IREB2, NABP1, ANXA7, BNIP3, MUC6, CHMP3, FADD, VPS4A, CENPL, NUCKS1, KCNJ8, MBOAT7, KEAP1, HTR3D, TBX3, MAPK3, TGFB3, CADM1, GRIK5, RAD23B, RAB38, B4GAT1, FAM156A, GUF1, PSENEN, NSD2, ATF6, EPHB4, ATP6AP2, MRPS27, DAP, PACSIN2, FZD9, ADSS2, CHRNB2, H3C10, IRS2, TNNC1, MFN2, ADRB3, MYB, BIN3, ZNF365, SCN3B, CER1, MTIF3, BRK1, KANSL3, IL12A, CLDN25, PIEZO2, APC, SSTR3, MRPL24, OSBPL8, ANLN, COXFA4L3, GALM, IGFBP5, POLG2, SUCO, FRZB, CDKN2C, ASTN1, PCOLCE2, MX2, ARHGEF19, USP4, IL1B, FOXP3, KIF3B, GRK7, RPL26, CCNB2, TMOD1, FBP1, CAVIN3, HIF1A, BAIAP3, NOCT, PLAA, RACK1, CHFR, CDX4, NDUFA13, STAT1, ATP1A2, CNP, GJA5, APCDD1L, YBX3, CSF3, NGF, CLIC4, NF1, DNAJC17, CBX3, GCH1, SLAMF8, DIRAS1, IKBKE, GCAT, CYP3A4, KRT39, CAMK1, KLHL40, AMN, SIN3A, SPDL1, AURKB, SLC37A3, BCL7A, EDNRA, ATP4B, TRIM11, MDGA2, SLC35H1, LSM3, RGL2, LMLN, FBXW7, ITFG2, RAET1G, CD300A, SERPINB1, PDCD2, PCSK9, COX6B1, F7, ARHGEF28, AUTS2, LRSAM1, ARR3, NAGLU, OST4, IQSEC1, B9D1, CENPF, CAPRIN1, CACNG5, GMNN, ID4, VDR, PIK3CB, FGF23, FGF4, MAP4K2, RARA, TBPL1, ARPIN, ERLIN1, REST, DRD3, INHBA, CIRBP, C1QTNF3, CD247, CORO1A, FZD4, SERINC1, CCDC88A, RIPK2, SLC3A1, DUSP11, CAMSAP3, METTL3, MSMO1, RPS6, COPZ1, SCX, DAAM2, TNF, DDX31, GOLGA8G, RNF138, RNF207, KLHL21, MR1, CX3CR1, NPHP3, DGKQ, CREB3L1, CEP83, AVP, GATA2, CCL20, PRDM9, VPS4B, DPP7, MCEMP1, TLR1, CD1C, GPX1, AR, IRAK3, MED23, IFIH1, SEC13, EP300, CD9, CHUK, CELA2A, PLA2G5, GABBR1, TRIB3, ANO6, UCHL3, MMP14, LILRA4, SORL1, STAP1, APLNR, EPHA7, MAPDA, SOCS5, RTF1, GRHL3, PHF13, FLNA, UMODL1, ANGPT1, EDEM1, SLC13A5, FTSJ3, FKBP1B, BARHL2, HSF1, NXF3, MYBL2, GRIK1, SACK1D, DDX19A, TRERF1, ITGB6, BCL7C, AGRN, RAB21, KRT5, HNRNPAB, SCN5A, FBXW5, CHRNA10, B4GALT1, HS2ST1, RC3H1, RXFP1, HFE, SEMG1, MRPL36, BRD8, YWHAG, CCL24, VCPKMT, HK2, UGT1A4, F12, NDUFA6, ENPP7, RPL8, CD177, AXIN1, DSP, ANGPTL8, SULT1A4, COL5A3, CD4, CLTCL1, NPLOC4, ATG3, NR2C2, ESR1, SHANK1, EIF4A3, JAK3, CNBP, VNN1, AGXT, PLXND1, LARP7, ERRFI1, FNDC5, ZNF658, PRKCZ, GNA11, IL21, CXCL16, TDRKH, LHX5, NSRP1, ID3, IRAG2, PHACTR4, RAG1, C4B, CACNB4, CALCR, PARK7, FSCN2, SRC, ANGPTL5, LNPK, CALCA, RP1L1, CDK2, SSTR5, ARID4B, UCKL1, SMAD7, CDADC1, CCT8, BET1, CUL3, KCNH4, MYH14, PIP4P1, ELOVL5, NANOG, INHBB, DAG1, TJP2, GCG, FZD1, CAPRIN2, COX8C, STXBP1, MT-CO2, SETD1A, TIMM23B, HOXA5, TKT, ARHGEF26, FERMT1, CSTA, TMEM250, GGTLC2, SMC1B, TRPC3, CYP2U1, ACSS2, ERBB4, WNT7A, PLN, ALG6, TNFAIP3, UROD, CNN3, NUBP1, CDC25A, PLIN2, CD36, PKP3, HPSE, CXCL3, HES1, ATP2A1, ARID1B, BMP4, ITGA6, METTL6, G6PD, GOPC, GSTT1, MST1, ARMCX5-GPRASP2, CYBB, TRPV4, BOLA2, BAIAP2L2, ASAH2, MAPK14, NLRC5, INO80B, CAD, HAX1, DDRGK1, IFT52, APBB2, KAT7, RREB1, PTPRU, FYN, CT55, AKAP6, YBX1, FGFR2, USP20, CAV3, MAL, NPHS1, ARMCX3, RCVRN, UCMA, DEFB105A, SLC1A2, TAF12, SLC26A3, GOLGA2, EYA2, RAB7A, NRP2, KCNH2, RFX4, NME3, SLC38A2, CYP1A2, AGER, RPS6KA3, KCNJ3, GNPTG, DDIT3, RNF6, HSPA8, SARM1, CTLA4, CDH2, NR2F6, USF1, APP, IQGAP1, CDS1, TNFSF4, VPS11, ODF2L, LLGL1, CD1E, CCL13, TESC, CTDSPL, SPRED2, RAD51AP1, HAND2, SLC35F6, BDNF, MYOC, BARX2, SPTB, NXNL1, KIF18B, SETDB2, DRD2, CHRNA3, FGF2, FBXO40, CNEP1R1, CRKL, JAG1, GPT2, CD28, PRP4K, CASP1, CSF2, CBLB, DMC1, KANK1, SASH3, NUDCD3, KLRC2, DALRD3, USP7, HOXD10, THRB, CYP4F22, ISG15, TTBK1, CBFB, GATA6, RCSD1, BTK, STYX, PER3, HDAC11, AGMO, FPR2, FRMD7, COPS7A, AOPEP, EFHC1, PPFIBP1, EHD2, MYH6, BEST1, AKR1C3, LILRB1, FETUB, LTBR, SETD3, CCR1, AURKA, SMG6, CLNS1A, AK5, LRRK2, ANXA3, REG3G, INSRR, HRH2, MYO5A, CDC73, KITLG, NFIB, ATR, RAC3, ATP6V1E1, L1CAM, ALKBH5, KCNE5, IL10, MDK, GAMT, NDUFB10, HNRNPD, ATP1A4, HYAL2, KIRREL1, PNPLA8, NCOA1, IRF7, DMGDH, AZGP1, WNT3A, MAP6, PIBF1, PLA2G10, ATF4, DGAT1, FIS1, C1D, ROBO2, PRNP, CBS, NDUFS4, REG3A, ALKBH1, FN1, GSTP1, GTF2H2, NLGN2, SREBF2, RYK, RAB11FIP2, IL12B, ACSF3, MMP8, FER, ARHGAP11B, SHMT2, CCND3, WASF2, ATM, P3H4, ADCY10, MIF, CAST, FANCI, AMHR2, KLB, CTHRC1, GPM6B, SLC11A1, BMF, FLNB, CREBBP, INSR, PTCRA, SLC47A1, MAP2, NRDE2, POTEE, BMPR1B, SRCIN1, SLC4A8, LHX1, H4C6, SOD1, ETS2, FSD1, CSNK1D, VCAM1, MITD1, DNAJA1, LOC102724560, LMO2, PRKAA1, STAU2, DRC2, TYSND1, PAIP1, TRPV1, HMOX1, IL17A, DOCK8, GHR, CNGA2, CXCL8, CCDC136, ADORA3, GPR31, PLCB2, SMAD2, MEN1, CEMIP2, HTRA3, ARHGAP44, SLC25A22, GPR83, SAG, IL22RA1, DEGS2, TNFSF18, CIT, CCL3, MED15, DCANP1, TXNL4A, MEGF11, POU2F3, RUNX1, DNAAF1, CYP2S1, FGF10, RAB17, EME2, PML, BACE2, RANGRF, ASIP, TH, GNAT3, GAS2L1, WDFY3, THBS1, IL10RB, C4BPB, NDUFA3, SCARB1, GALE, OGT, CDA, PRCD, SRD5A1, RNASEK, MCTP1, PPM1H, MAP2K1, P2RX1, H3C6, BAIAP2L1, EZHIP, BCL7B, GH1, SKOR2, TK1, ITPKA, ACSL1, GFRAL, ZBTB16, CD80, SELENOK, VPS54, SMG1, KCNQ1, NTRK3, CR1, NTHL1, GRB2, ADRA2B, UVRAG, VPS13D, GSTM2, CLCN2, RAB11B, NDUFC2, SLC44A4, SEC62, HNRNPM, SLC48A1, TYR, ATP6V1G2, UBE2E1, MTOR, ARFIP1, BCAN, SLC10A5, HGF, IHH, MRPL44, SLC22A2, C1orf146, HGD, RNF212, SNAI2, EEF2KMT, BRAF, PRDM12, INTS11, SLC47A2, ATP5PO, MEOX2, OGFOD3, PGR, TLR9, CYP7A1, ANG, STK4, NUPR1, CUL4A, APBB1, TEK, MEIOB, DRG1, LHCGR, CACTIN, IMPACT, RRN3, MTMR7, KDM5A, RAB7B, HSPD1, PIK3IP1, ARHGAP28, MPHOSPH8, S100A7A, EXO1, PAX2, MICOS10-NBL1, CASQ2, TGFBR3, NAV2, KDELR3, NAGS, AP1AR, AGO1, MTMR6, SUSD4, LRBA, ARHGEF2, STAT5B, SDC1, AKR1A1, DPYSL3, SOX9, RCC1, TAF3, POU2F1, ANGPT2, FOS, VASP, PYCARD, AVPR2, RAI1, WDR3, KIF14, IL6R, AFG1L, TYK2, TGFB2, OR12D1, ANO9, ATXN7L3, CHD5, GCGR, LIF, RBP4, NUP133, DNAJC30, CLDN3, ANKLE2, SNCA, CLIP1, MCM3AP, SEC31B, CCL21, TNS1, SLC17A5, SPTAN1, RBM47, ZNF675, SLC16A2, AK8, HEXB, GPR158, FKBP5, SVIP, CCDC120, ALOX5, NUDT4, HAUS7, HDAC4, DZIP1, CCL22, TMED9, GINS3, ATP1A1, U2AF1, CASP3, MMP2
